Paper: PMC10847199
Source: Rummagene, which extracts columns of genes from supplementary tables. Genes are given as human symbols even where the study used another organism, and not in the table's order.

Column: 12016_2023_Article_8971.nxml-Table_1-Primary_affected_gene
Genes (7): AP1S3, CARD14, EGFR, IL1RN, IL36RN, JAK1, POMP
